Gene lists read by software from the paper's tables and supplementary files (Rummagene). Names were converted to human gene symbols, whatever the organism studied; row order is not kept.

Genes (5): AKT1 MYD88 IFNGR1 STAT1 EGFR
Column: IJMM-56-6-05658-Supplementary_Data3.xlsx-Supplementary_Table_2-Unnamed_1

Paper: PMC12530795
